Paper: PMC12904121
Gene lists read by software from the paper's tables and supplementary files (Rummagene). Names were converted to human gene symbols, whatever the organism studied; row order is not kept.

Column: tohm-16-1-1132-s2.xlsx-eTable1_Deletion_Gene_Burden-eTable_1_Gene-wise_deletion_burden_analysis
Genes (642): WDR72, PRR35, GSTCD, CDH23, CNTN6, PRSS48, RAB3GAP1, ZNF883, CHTF18, NDUFAF2, ZCWPW2, GIMAP4, LRRC28, HOXD9, PIWIL4, PSG4, ABCC4, PIGQ, ZNF836, APC, ENTPD2, COL4A1, GPR137B, RNF17, EVC, AGMO, NIPA2, MCTP2, TCAF1, SSUH2, OR2A5, VPS13C, NRXN1, OR2J3, OR2B3, TRPV1, HAUS6, SH3BGR, TMEM167A, MGAT5B, GTF2B, BMPR1B, DCLRE1C, IFNB1, RHD, MIS18BP1, MYH8, TMPRSS2, H3Y1, ZNF677, PCDH15, EYS, OR2F2, NDE1, SCO1, PPA2, NFIB, SNX8, ZNF138, TRNT1, TTC28, C2CD4A, COX10, HOXD13, PHKB, TBC1D1, KIF18A, SOX5, FCN3, GET1, PRB2, GRAMD1C, EML4, CACNA2D4, CETN1, SESN2, BRWD1, ADAM22, MDN1, FSHR, SLC29A3, STARD3NL, SBF2, FAM135B, CCDC141, KANK1, TARP, DUS4L, SMYD3, MEIG1, ERO1B, NAALAD2, MALL, POMZP3, ZNF442, AGBL4, PCDHB6, PCDHB13, GRM8, RTN4, BTN3A3, OR5P2, OTOGL, PDE8A, NPIPA1, MLANA, DUS4L-BCAP29, INTS12, OR2W1, CD8B2, TRIML1, DLG2, GPR3, RAPGEF2, CAPN14, ADGB, PTCHD3, NR2C2, ADAMTS17, C19orf25, RNF182, MCUB, MARF1, NPY5R, FAM149A, HS3ST3B1, SMR3A, OTOA, GPR83, CFHR4, ACOXL, PTGER3, MS4A4A, COL6A2, GPR22, R3HDM4, NTAN1, KLKB1, DTHD1, MAPK11, MYF5, SYTL2, DENND6B, DGKQ, RD3L, AKR1C4, ZNF92, PDE4D, IMMP2L, MS4A4E, HOXA6, SYT2, APOL3, GYPB, OR6B1, MTNR1A, KCNJ15, KISS1R, SLC3A1, PSG9, ABCC6, SND1, SLCO1B3-SLCO1B7, TUSC3, TACR3, ZNF793, SPMIP2, SAPCD2, CYP2C19, LCA5L, KDM4C, OR5P3, GNA14, APC2, PCDHB12, MMP26, PEAK1, RECQL4, ALPG, SMIM15, ELP4, PRTN3, COL24A1, STRIT1, TMEM222, CIAO3, CAPN15, SMR3B, ZNF799, CABS1, METRN, NCOA4, SACS, PSMD7, GUCY1A2, HOXA4, RXFP1, PTPRD, DNAH14, OR2A2, GBE1, MAPK12, ZNF778, DEFB136, RNASE4, NPDC1, GIMAP6, POT1, HOXA3, DPY19L2, COL6A5, VPS13A, TBCK, DLGAP2, HUS1B, PIBF1, MYF6, CDRT15, KCNV2, SLC7A2, HSCB, NKAIN2, PAPOLB, EXOC2, SORBS2, PLD1, OR51S1, TCAF2, ARHGAP39, ARID5B, LTBP1, SLFN12, CADM2, HCN4, VIT, C8orf82, PRKN, HEXD, WDR24, AGAP1, OR51F2, BARD1, MOK, ATP5MJ, PPARGC1A, NIPA1, AZU1, HOXA2, TMA16, AZI2, MTMR7, RBFOX1, NPY1R, TLR3, FGFRL1, ZNF571, SLFN11, DGLUCY, TMC3, TUBGCP5, UBR3, MMRN1, XRCC4, ANTKMT, DYNC2H1, FBXW10B, TVP23C-CDRT4, C12orf71, NLRP2, GNG4, OPRPN, TET2, NME7, HMGN1, MYH13, FAM174B, PREPL, SGCG, CTNNA3, IL5RA, HOXD8, ELANE, RADIL, UCN3, OR2A12, TBC1D4, AFF3, VPS13B, CDC42BPB, OR52R1, CTNS, KYAT3, OR51F1, SACK1H, APBA2, TMEM175, PHOSPHO2-KLHL23, EXOC3L4, NOMO1, TMX1, PCSK4, MDGA2, NHLRC4, BCAP29, MCM10, HAGHL, CDRT4, MED16, OR4K13, SH3D19, PLPPR3, KATNAL2, PPP1R16A, RPUSD1, IDUA, EXTL3, CNTN4, PCDHB8, DNM3, PRR16, IMMP1L, ANTXRL, MALRD1, PPID, CYFIP1, IZUMO3, PIK3C2G, OR2J1, MZT2A, PRPS1L1, ALPP, MSMB, NOX4, PITRM1, BBS9, NARF, SLC25A24, GAS2, IGLL1, PKD1L2, RERGL, SYT17, FSTL5, ANG, ALMS1, MRE11, PCDHB7, RPL10L, MME, TRIML2, NUDT1, ANKRD49, LLGL1, ADAMTSL5, PCDHB16, INTS9, WWOX, MAP3K6, SNX29, ADAMTS19, MAP3K7CL, CFD, SPATA6L, LARGE1, TVP23C, MSLN, DORIP1, FBXL16, CA6, HOXA5, INSYN2A, HOXD12, DRICH1, ZNF765, PRUNE2, ZNF563, RNF125, ZFP37, IQANK1, FLII, CLHC1, CWC27, PTAFR, NCKAP5, METTL9, NAALADL2, RNF115, VWC2L, ARAP2, TMEM117, TP53INP1, DCDC1, VLDLR, CYP2C18, MAP4K3, OR2A25, SDK1, NXNL2, ST6GAL2, ULK4, RGPD3, MACROD2, FOXH1, CHEK2, OR51L1, NID1, TMEM114, ERC1, COL11A1, CCSER1, TRAPPC8, F11, GCNT2, EDARADD, ADPRM, SLC38A8, SUGCT, PARD3B, ZNF443, RAB11FIP3, RNASE3, CRPPA, TTC6, DGCR6, GYPA, AGRN, OR4K14, CNTNAP2, KLHL23, DEFB1, CD83, DEFB134, LYST, MRM2, CYBC1, ITPR2, PCDHB15, DGKB, PKD1L3, COL21A1, ZNF813, ZNF823, TKTL2, FAM174A, CYLC2, SLC1A1, CPT2, OR2F1, RPS6KA5, ZNF569, MSR1, SOCS6, PABPC4L, PTBP1, DNAJC24, NFIL3, FOCAD, PLIN2, CSGALNACT1, ALB, SLCO1B3, LYRM2, PCDHB14, COG5, EHD3, VAT1L, SLC8A1, ITFG1, SLC26A1, TMEM144, OPA1, ZNF765-ZNF761, PDGFRL, RAB28, AP5Z1, SGCZ, ASCC3, PZP, RIC1, FNIP2, B3GALT5, OPTN, PRKCA, XKR5, ETFDH, RBSN, MRRF, PPP1R12B, TOP3B, SLC23A2, DISC1, ERMP1, MRPS25, FUT7, RALYL, RIPOR3, SSB, RNLS, GLB1L2, NPHP1, TUBA3D, ZNF107, TUBGCP6, GLB1L3, MMD2, BACH1, CTAGE6, SYTL1, CRBN, DNAJC8, PDZK1, PFKP, CD109, CEP128, MIEF2, FSD1L, C4orf46, RANBP6, GIMAP2, DENND4C, KRTAP19-8, MAD1L1, PSG5, STPG2, VAV3, SRP19, STRN, BTN2A1, TRIM32, PTGDS, DTWD2, ATP5IF1, SVIP, CCDC179, KCNG4, LRRC19, ZFP42, LCNL1, OR2A14, BCO1, GAK, DOCK1, ASTN2, IZUMO1R, STXBP4, PMP22, ZRANB3, NBPF4, MYH11, GPT, PDXDC1, ARHGEF38, GREM2, HOXD11, IGSF6, PAXX, CLUL1, SHPK, GP6, ERI1, CYP4V2, FGF12, PRODH, FANCM, DMRT2, CD164L2, STX8, LBHD2, KIAA1328, MTLN, CNTLN, SLC33A2, ANKRD6, PARD3, METTL5, MANEA, LRRC14, ADAMTS18, SNTG2, ABCC1, LRRC4C, CHST6, METTL15, NAF1, SLCO1B1, BMERB1, MARCHF1, NEGR1, TDRD9, CERS3, NCAM2, FTCD, RP1L1, TTC29, RIMS2, FANCF, HOXA7, PCDHB9, CDYL2, LIPC, CCDC78, MPV17L, OR2J2, RRN3, NECAB2, SRBD1, UNC13C, DEFB135, RNF138, AFP, TEKT3, XYLT1, USH2A, NDUFAF6, GET1-SH3BGR, NPIPA5, SIPA1L1, MICA, CLEC19A, BRD10, RAB32, MTUS1, LINGO2, TNFAIP2, MAPK15, REEP6, IFT74, PCDHB11, TRIQK, ABCA2, ZNF761, TTC39B, CCDC74A, CLIC3, LRRC24, FOXK1, PTPRQ, ZNF709, PLXNB2, RBFOX3, NKAIN3, CCDC166

Column: tohm-16-1-1132-s2.xlsx-eTable2_Duplication_Gene_Burden-eTable_2_Gene-wise_duplication_burden_analysis
Genes (1299): ZNF814, CUL5, GPRIN2, SPRR4, KCNK5, PARP14, FRMD5, RIPPLY2, ELAPOR1, CHRNA7, SACK1G, OVOL2, OR2T34, NPY4R, SLC7A4, MTAP, PLEKHH2, MGAT1, SMCO2, USP34, SAXO2, AP3S1, CAMKK1, WNT5A, ARFGEF2, LGR5, OR2T2, ZNF432, RFT1, ZNF761, PRAMEF15, KBTBD11, COL18A1, SLN, ZNF813, USP16, TMX4, VSTM1, LOC102723451, ZNF671, POLR3C, ZIM3, ZNF93, FIBIN, CABIN1, MBD3L1, MYADM, UBE2E2, CEP78, HSPBAP1, ZNF552, PGPEP1L, ZNF613, LMOD3, RIDA, GPR157, ORC2, ANTXRL, DHRS11, CTSO, ZSCAN4, TBC1D19, EPHX4, NBAS, LCE2C, DLG5, PIK3CA, DRC11, SORBS1, ELL3, ZNF331, GZMM, SIRPB1, RHPN1, PRDM5, LRRC38, TRMT6, OR52I1, LSS, PDX1, VWA5B1, DCXR, RNF216, DEFA6, ACOT11, SDR42E2, BRDT, TUSC3, PDILT, ADGRE1, POTED, ENOSF1, KMO, GALNTL6, KRTAP5-6, DPT, SLC12A6, DNAI2, TMEM252, TRMT44, MYT1L, PSMD7, CRKL, NOMO3, ATP2A3, NKX6-2, SELENOK, GLB1L2, LRRC28, DCP1A, HYPK, COL26A1, SERF2, GALNT13, LCE1B, CD300C, SIRPD, ZIK1, CYP4F3, RCAN1, LAMC2, PF4, LHFPL7, FPR3, S100A3, SDK1, DEFB131A, CHML, ZNF257, NAPB, XKR5, DENND5A, CCDC74A, ELAPOR2, GGNBP2, ZNF33B, CHST9, LRRC74B, PPP2R2B, PSD3, VPREB3, DOCK4, OR2T5, CRCT1, KCNK17, PLAC9, CXCL1, WWOX, CTAGE6, JAK2, HSPG2, CLDN17, PRKCE, ATXN7, CST3, PRAMEF27, XPO1, ALDH1B1, DGKG, CETN1, TSSK1B, GPR149, KIF25, LRRIQ3, DENND4C, SPN, UBE3D, CLTCL1, THOC7, ETHE1, PTK2, ZNF486, FAT4, C20orf141, RASGRF2, OTOA, SMYD3, VEGFC, DDT, CACNA2D3, GOLGA8A, TEX47, JADE1, DMTF1, OR2M5, CLDN5, COX10, KANK1, CLDN12, PRAMEF18, CHST6, COL6A3, DPY19L2, TCAF2, CFAP184, KIF19, LMF1, SPATA19, GPR142, ADAMTS19, CNST, LCE1C, XRCC1, ALPG, CSGALNACT1, AQP12B, STK38L, ZNF782, C1GALT1, ESS2, NUDT17, CCT8, RPUSD1, SFRP2, OR10H4, OR2T8, SLC5A4, OR6B1, FGGY, APBA2, PIWIL1, LOC102723475, SIRPG, BAZ1A, CEP19, LCE1E, AHR, ZNF776, OR51E1, ABLIM2, ZNF626, RTL6, PDCD1LG2, DDO, AKAIN1, CHRNA9, SEMA5B, IVL, LY86, PRKAB2, TRIM9, CLUL1, OR10H1, S100A5, TEKT3, GNG13, MBD3L2B, RIMS2, DRICH1, SPNS3, SGCZ, EDIL3, CASP7, VAV2, CACNA1H, ORM2, CBR3, PSPH, ZNF587, PRXL2C, POLR3E, CACNG6, KRTAP27-1, BSG, MTNR1A, KRTAP10-3, ZNF253, GALR1, CDRT15, PYCR1, MRM1, UGP2, AGR3, PITPNC1, LRRC30, HJV, MRGPRF, TNR, CCL18, ZNF676, DPYSL3, LCE5A, LRRN2, BBOX1, SUMF2, ZNF879, ESRRG, RPS24, F13A1, OLFM3, ACTR8, PDXDC1, HCN2, KANSL1, BMERB1, KLHL22, CFAP46, INPP5A, KRT84, SCUBE2, TAF15, ABCC6, RWDD2B, ACAT1, GFPT1, SIGLEC5, SLC25A26, ZNF649, CD177, FDFT1, MLPH, H2AC25, GSTT2B, MALL, FGF1, HNRNPA2B1, HS3ST6, VPS54, TLR5, TCP11L1, ARHGAP24, FAM117B, ZNF124, PAFAH1B1, GSTT4, OR10H5, ZNF841, TXNRD1, CYLC2, NIFK, TMF1, GCFC2, CCDC57, KCNB1, FAT1, OPCML, DYNC2H1, SNCAIP, CD36, ERICH5, ZNHIT3, FHOD3, CAV2, DRD5, SPNS2, MYOM2, SRP54, IPMK, RPL38, IL5, FMO5, LYPD3, OR52M1, ZNF558, UFD1, CLASP1, SLCO1B1, SQSTM1, LTN1, OR2Y1, LTBP1, ERI1, CACNG7, CKMT2, WDR76, MBOAT1, CPVL, TMEM231, GALNT3, GGTLC1, BLK, OR2T29, ERICH1, STEAP1, NIPA2, SOX8, IMMT, ZNF616, TANC1, OR51D1, CYP4V2, USP29, EMC7, ARHGAP11A, ANKRD30B, COL6A1, CDKL4, ZNF28, XYLT1, OR52I2, CYFIP1, GPHRA, KRTAP10-4, MEOX2, CST11, CDK12, SRBD1, NBPF19, PABPN1L, STIM2, ULK1, STEAP2, COL27A1, DEFA5, TTC23, CDKN2B, NPHP1, GLB1L3, LCE3E, APOL6, TRPM1, BMPER, TNNT1, AQP12A, OR2L3, GK5, DUSP19, OR2M2, TAFA5, TRIM21, SFTPD, ZNF83, SMIM11, DNAJB11, LRRTM3, WDR47, SNTG2, TFDP2, NDE1, DEFB1, TLR2, TOP3B, ZNF175, MRPL35, OR2L5, RAB17, LCE4A, PRAMEF8, CTSB, TMEM239, ZNF675, EPSTI1, FAM43B, DNAH11, SNAP29, ASPSCR1, RNF187, RCOR1, SNRNP48, SNX5, RAC3, SNRPB2, BCL9, GALNS, BLOC1S3, GRM7, ICA1L, NEXN, IQGAP1, ARHGAP11A-SCG5, SLFN5, HMMR, CGNL1, TUBA3E, LACRT, TBC1D14, MBD3L2, RELL1, RRN3, PI4KA, CTNNA3, OR2A5, PTPN18, GNB4, CABLES1, GJA5, MCPH1, SLC2A5, TCAF1, POLR1A, HEATR9, RFNG, INSL6, IGSF6, ABCC1, TMEM18, MAFA, UQCRC2, RNF175, NUTM1, PET117, ARHGEF10, SERPIND1, PTCD3, DPP6, ZNF670, CACNG8, OR2L8, CSTF3, SLC19A1, HIRA, RBBP9, ACSM2A, TEX101, TSPEAR, GRAP, ZNF765-ZNF761, LZTR1, OR10H3, POLR1E, TRIM68, DLGAP2, TPCN2, ZFP42, TMEM132D, SEPTIN5, PSMD12, KRTAP10-6, MDM4, CAV1, NOMO1, MMP17, OR2T6, MCTP2, DMXL2, CCDC92B, MYLIP, LVRN, TBXT, CEP162, MUL1, PHLDB3, MBD3L3, MYH11, FRMD4B, ABCC4, DEFB135, PDE8A, KCNAB2, NCKAP1, SCARF2, PDZK1, MIF, AKAP13, NPAT, KIF26B, SELENOP, MAT2B, LIX1L, VWA3A, SLC2A7, MPLKIP, GYPA, MAP3K7CL, PGCKA1, ADIPOR2, FAT3, SERINC4, KRTAP10-5, MTUS2, PELI1, BDP1, TADA2B, CD300LB, DEFA1, HAVCR1, TRAPPC2L, NXN, MITF, GSTT2, ZNF385D, DCAF13, PYGO1, GPR12, POM121L12, AGO2, MED1, OR2J2, TMEM170A, CNTN6, MBD3L5, CC2D2A, C16orf54, LRRN4, ATF7IP, CHST5, HAS1, CHSY1, ZNF701, PTH2R, CFL2, CISD1, SLC2A11, MET, OR6S1, PGM5, ZNF66, PPP1R12C, OR2A14, LILRB2, GPX6, SGMS1, LEPR, TVP23C, ZNF134, STAU1, TOP1MT, ZNFX1, PRKCG, DISP1, SP4, PDIA3, CCL4, AGMO, CHDH, EPS8L1, PTPRM, THSD7B, EOGT, KCNE1, ZNF737, CDX2, TTC34, SLC49A4, PIAS3, CD300A, CSTA, EID3, GPS1, SLC25A32, ZNF90, BMAL2, NPHP4, ARPP21, ZNF804B, LCE1D, CLEC3A, PRKCD, OR2L2, NLRP12, SLC28A3, TBCCD1, OR52K2, TVP23C-CDRT4, SLC22A16, REEP1, MFN1, ZNF639, KIF1A, NEURL1B, TSPAN8, PRODH, TXNIP, RNASE12, ZNF350, FAM25C, NPIPA5, RAB37, PAK2, KCNK16, OR2F1, TTYH2, KRTAP10-2, RFPL3, ZNF695, EDN1, OR2F2, OR4C13, FASN, MPV17L, QPRT, SLC7A13, RNASE4, SOS1, EPB41L3, ORC6, TYW1B, POLE4, KIF6, MYLK, CPAP, POLR3A, KPRP, CXADR, SPCS3, GYPE, BCHE, HUS1B, MBP, POM121L2, CCDC14, NRCAM, VAT1L, TBC1D5, PRAMEF7, BTG3, ZNF682, BTRC, PUS1, CNTN4, ZNF133, SGSM1, COL1A2, OR2A12, FAM151A, DEFB136, WASF3, CRNN, TRIML1, MIOS, IL7, PHYH, CCDC152, ZNF492, AVEN, CCNY, CSMD1, DERL3, GRK3, GSTT1, CEP72, CYP4F11, C22orf39, LAMB4, WDR64, SORCS2, CACNA1D, LILRA3, ZNF611, TUBGCP5, RPSA2, TIPE3, IMMP2L, POLR3GL, VIPR1, MRAP2, MAGI2, OR2M7, CYP19A1, CWC22, MUC16, TKT, ADAMTS2, OR2L13, NOTUM, NKPD1, CLPTM1L, WHRN, CYP2J2, FMN1, NTAN1, ZDHHC14, HMGXB4, S100A4, MANSC1, MSLN, ERC2, LEPROT, TCL1A, METTL16, APP, KRTAP24-1, OSBPL3, CHSY3, LCE3C, OR4K1, ZNF416, ARL6IP5, IGFBPL1, FAM20A, NOP10, LILRA5, LCE2B, MCM8, COL5A1, CPXM1, CRPPA, CREM, NSFL1C, TES, PRAMEF33, ZNF98, HAVCR2, PPFIBP1, MICA, KCNE2, ERMP1, MARCHF1, OR2G6, CLDN23, CST2, CCT6A, NRAP, NFATC2, SRRM4, NCBP3, LCE3D, RDH13, NELL1, PRAMEF19, KRTAP10-7, C22orf15, KCNMB3, ABTB3, ASPH, CHTF18, GEM, PBX1, GPX5, DPRX, NFU1, RRP7A, YTHDC2, ACER2, ANKRD35, UBE2G1, LRFN5, RASSF6, KATNBL1, CDRT4, CCL14, PGBD4, TSSK2, LCE1A, POLRMT, ACSL1, OR2T12, RNASE11, ZNF681, SLC2A9, NRIP1, LCE2A, PRAMEF17, MTLN, ACP6, ALDH18A1, ITGBL1, RAP1GAP2, MBD3L4, TPO, ADAMTS17, SIL1, SH2D4A, COL6A2, OPN3, CDC34, OR2T4, CLN8, PCBP3, PRR16, SLFN11, DEFB134, GPR37, GARIN3, MDFIC, OR4K5, ROPN1, AKNA, CD300E, TSN, SV2B, MARF1, OR2AK2, CDH17, LHFPL6, LRRC45, CLUH, EDDM3B, FAM149A, PDZD9, MACROD2, SPRR3, DGCR2, OR2T33, CDH23, ACOX3, TAF13, TAF2, ZNF391, TFEC, OR14C36, TMEM131, MGME1, SMIM34, MCM5, MCC, PCSK2, OR52B4, CTTNBP2, C3orf49, BTBD17, CFAP69, AGAP9, CHD1L, ZNF615, PXDN, ADAMTSL1, UMAD1, TLR3, PRKN, ANKRD9, DNAAF4, ANXA8, SH3TC1, ZNF208, CDC45, LILRB5, SYNM, SMIM38, CCL16, TDO2, NFE2L3, RPL3L, ZNF587B, THAP7, CD300H, OR2T3, ZNF551, RNASE9, CDK19, BTBD8, GYPB, MAGI1, C21orf140, DGCR6, LCE3A, MED7, CR2, NPY4R2, PSAPL1, HAO1, OTUD7A, MRNIP, DGKB, CHRM5, DCD, OR2M4, OR2AJ1, GPR35, TUBA3D, CST5, ANG, NRIP3, SLC24A2, ORM1, SMOX, TPPP, CR1, CSTL1, STK32A, SIRPA, CADM2, PRAMEF14, CDKN2A, XRN1, OR2A2, ADRA1D, SRSF6, LPCAT4, ZNF669, LCE3B, ALPP, IGLL1, ZNF506, CYB5R4, METTL9, EBF4, CYP4F2, GRPEL1, ZNF614, TRIP12, S100A7, HCN1, CENPX, RFPL2, DEFA4, PAK5, LDLRAD2, MYLK3, FGL1, ZNF354C, TECPR2, CHN2, BACH1, PKP2, TYMS, SSTR5, GPSM2, CST1, RGS7, AMD1, RAB3C, PTTG1IP2, CCL15, FA2H, RPA3, SEMA5A, UBA3, TTC4, ZNF92, PSG9, CDR2, SPSB1, C10orf105, GRIK1, TNNI3K, VSIR, KRT86, SLC25A1, HIPK3, NUP155, CASR, DNAJC6, DUXA, LYSMD2, CXCL8, TBC1D9B, GJA8, LRTM1, DAPL1, ZNF43, S100A6, HOOK1, ZNF74, CST9, DSG4, IRF1, ARL14EPL, LYZL6, AOX1, FLI1, HMOX1, LAMA1, KRTAP25-1, CYYR1, AHCTF1, ERBB4, KRT83, DDTL, SUSD2, MRGPRD, PKD1L2, EDDM3A, SPECC1L, DZANK1, LMO2, TUSC1, ATP9A, PPBP, KAT14, GIPC2, FGD4, BCO1, ZNF154, RNF115, KPLCE, IL17RB, PTPRR, GPRC5C, AAK1, SIGLEC14, KRTAP23-1, LILRA4, LSM8, ASIC5, LINGO2, PFKP, DEPDC7, OR4K2, SMCP, ZNF586, CPQ, HYCC2, MB, RNF17, EEF2K, MMP11, GP1BB, SIGLEC6, XCL2, ARHGEF33, XCL1, RYR3, ZNF211, KIAA1671, MARCHF11, CCL23, FPR2, NPIPA8, TFB2M, NALF1, CST8, OR10H2, THADA, MORN2, CD300LD, FAM237B, ZCCHC9, FAM177B, DEPTOR, EDARADD, GLDN, SCG3, MFHAS1, S100A2, RBM20, SPACA6, THBS2, LRP6, KRT85, RGL4, SIRPB2, SPRR1A, TRIML2, MAL2, RIMBP2, TTC21B, MSRB1, AIFM3, PRTG, KRTAP10-1, OR2T1, WNT5B, VMA22, GSC2, PDHA2, CLDN8, OR4A47, SLC38A7, FH, MYO19, DHX57, ZNF385B, MSR1, CST9L, PRELID2, ZNF729, LRRFIP1, DNAJB4, EXOC2, DNAJC15, H2BC26, OR4C12, KRTAP26-1, PEX11B, SCG5, GREM1, FPGT-TNNI3K, BRD10, GGT5, ALKAL1, ANKRD7, MYADML2, OR2M3, SMARCB1, SELP, SHCBP1, CDC14B, TMEM254, ZNF575, CLCC1, CPLANE1, DSG3, PTPRA, RXRA, CACHD1, PRAMEF13, PCED1A, GOT2, OR52K1, NPIPA7, SPATC1L, TOM1, TRAPPC6A, AFAP1, OTOR, TNS1, ATP6V1G1, PIGW, PMP22, DEFA3, KRTAP10-8, MEIG1, PRLH, MRPS30, RASGEF1B, FAM25G, POP1, DOP1B, OR4K3, SNX29, MFAP1, KCNB2, CDCA7L, CYP4F12, ZC3H3, SLFN12, TGFBR3, DUS1L, SCLT1, DISC1, SEPHS1, OR2A25, HELZ, RASD2, ZNF184, MOSMO, GHR, DDX27, CTHRC1, NIPA1, CSE1L, KALRN, BCAS3, ACSM5, SLC35D4, P2RX6, TCL1B, STPG2, LCE2D, DSCC1, ZFAT, FPGT, P2RX1, VPS16, RPS6, RIC1, ZNF577, PF4V1, IMP4, HS3ST3B1, NPIPA1, CCL3, DEFA1B, VWA3B, ANKRD34A, METTL24, CBFA2T3, SUDS3, RBM8A, MCHR2, GRM6, ZNF774, ARHGAP25, AGAP1, CFAP276, GUCY1B1, POLR3F, ZNF557, COG6, LCE1F, SUGCT, ANKRD18A, EFL1, LCE6A, PTPRD, F5, ADORA2A, FUBP1, RDM1, ADARB2, VPS35, MZT2A, BROX, TMEM131L, PIGX, MROH7, AFDN, TAOK3, LRRC53, CRLS1, CST4, TMEM167B, PDE1C, CRYGS, C22orf42, BMP2, PRR27, MED15, ANXA11, EMC4, NUP35, H6PD, OPRM1, HABP2, ACKR3, FTCD, ITK, NALCN, ABCB5, C1QTNF8, AQP4, HEMK2, MLANA, CXCL6, PYGL, MZT2B, IPCEF1, CCL5
